Source: Rummagene, which extracts columns of genes from supplementary tables. Genes are given as human symbols even where the study used another organism, and not in the table's order.

Genes (18): MLPH, GATA3, RASGEF1C, ROPN1, TBC1D9, SLC26A9, CT83, ART3, AGR3, FOXC1, OPRK1, GABBR2, LEMD1, FOXA1, ESR1, CCKBR, SLC39A6, HORMAD1
Column: 12859_2019_3142_MOESM1_ESM.docx-0-Gene_Symbol
Caption: hierarchical clustering [28], and Click [29] (PROMO’s clustering panel is shown in Additional file **1**)  Additional file 1: Figure S1. Clustering Panel. Figure S2. Biomarker Discovery. Table S1. List of differentially expressed genes. Figure S3. Label Management Panel. Figure S4. Multi-omic sample clustering

Paper: PMC6933892
